Source: Rummagene, which extracts columns of genes from supplementary tables. Genes are given as human symbols even where the study used another organism, and not in the table's order.

Genes (7): CXCR5, RUNX1, BLK, IL7R, APOE, COG6, BCL2L11
Column: 12931_2026_3726_MOESM4_ESM.xlsx-S15-gene_nearest

Paper: PMC13573401
